Paper: PMC11006665
Gene lists read by software from the paper's tables and supplementary files (Rummagene). Names were converted to human gene symbols, whatever the organism studied; row order is not kept.

Column: 41598_2024_58860_MOESM1_ESM.docx-1-Gene
Genes (89): ACVR1, AHSG, ALPL, ANXA5, ATF4, BGLAP, BGN, BMP1, BMP2, BMP4, BMP5, BMP6, BMP7, BMPR1A, BMPR1B, BMPR2, CALCR, CD36, CDH11, CHRD, COL10A1, COL14A1, COL15A1, COL1A1, COL1A2, COL2A1, COL3A1, COL5A1, COMP, CSF1, CSF2, CSF3, CTNNBIP1, CTSK, DLX5, DLX6, EGF, EGFR, FGF1, FGF2, FGFR1, FGFR2, FLT1, FN1, GDF10, GLI1, ICAM1, IGF1, IGF1R, IGF2, IHH, ITGA11, ITGA2, ITGA3, ITGAM, ITGB1, MMP10, MMP2, MMP8, MMP9, MSX1, MSX2, NFKB1, NOG, PDGFA, PHEX, RUNX2, SERPINH1, SMAD1, SMAD2, SMAD3, SMAD4, SMAD5, SOX9, SP3, SP7, SPP1, TGFB1, TGFB2, TGFB3, TGFBR1, TGFBR2, TNF, TNFSF11, TWIST1, VCAM1, VDR, VEGFA, VEGFB
